Paper: PMC5923027
Gene lists read by software from the paper's tables and supplementary files (Rummagene). Names were converted to human gene symbols, whatever the organism studied; row order is not kept.

Column: 12943_2018_835_MOESM2_ESM.xlsx-Venny_tables-Unnamed_0
Caption: days. The plot indicates -log10 (p-value) for genome-wide genes (Y-axis) plotted against their respective log**2**  Table S2. Data analysis of the microarray experiments. Lists of genes with significant differential expression levels (fold changes of ±2 fold; p < 0.01). Some details correspond to the results displayed in Venn diagrams presented in Fig. 1c of the main text. (XLSX 66 kb)
Genes (136): TNFRSF1B LRG1 CXCR4 RIMBP3C STOX2 STX11 AGT SLC50A1 ITGAM TGM2 IL18RAP CAPN3 APLP2 PRAM1 SMOX SCPEP1 IFI6 ICAM3 ALAS1 MYBPH DHRS3 ADD2 RRAGD ELOVL6 ARRDC3 KSR1 DRAM1 CD68 TYROBP SERPINB1 CD82 VAV3 PECAM1 HNRNPLL PLEKHA2 BPI LAMP5 S100A8 FYB1 FAM107B ALDOC PDE3A ADGRE3 ARL14EPL ASRGL1 BCL2A1 CTSZ WIPI1 AZU1 LAPTM5 UBASH3B TKT CLC FOXC1 SLC5A3 TMEM156 SYNPO2 ENTPD7 RETREG1 DYSF FLOT1 RCSD1 NCF2 SPP1 HOXA1 HIVEP2 GADD45A DHRS9 CXCR2 RHOBTB3 PGD BHLHE40 CD37 S100A9 EPAS1 CTSA ACSS2 PRG2 ADA2 FGR CD70 PRTN3 PLB1 PITPNC1 GM2A ICAM1 PLCB2 CD300A MYOF VLDLR LYRM1 WSB2 SLC25A40 COTL1 EDEM1 ADGRG3 GPR160 PDZD8 DCUN1D3 ELF4 CR1 TLR4 HEATR5A RASSF4 DHCR7 CORO2A IRF1 PARP14 DEFA4 NDRG1 CEBPB DUSP6 PTGS1 ERMP1 PNPLA1 TEX30 HPCAL1 CTSD ORAI3 GRK3 CCR1 FRY HEXA LCP2 ORM2 FAR2 FUCA2 CXCL8 HDC PADI4 ACSL1 INSIG1 FGD4 DACH1 TRIB1 SIGLEC10

Column: 12943_2018_835_MOESM2_ESM.xlsx-Venny_tables-Unnamed_4
Genes (47): STS FSCN1 CTTN TERT SSBP2 GPR183 MTUS1 EBF3 TACC2 OR2T2 MMP9 CAMK1D CDC42EP3 MFAP4 GPR141 F3 NT5DC2 HERC5 SERPINB2 TBL1X PSD3 TBC1D4 NOG HGF AHNAK RNF149 ATP1B1 CCL3L1 SIPA1L2 BCL11A ABCB10 PTX3 IGFBP2 TENT5C SLC24A3 MTSS2 ANXA2 CYTL1 ASS1 ANXA8L1 NCOR2 VIM BCL2 RNF130 GLIPR1 MYO1B GOLGA8F

Column: 12943_2018_835_MOESM2_ESM.xlsx-Venny_tables-Unnamed_8
Genes (45): PPP1R27 CD38 CCR2 IL18R1 NFE2 ADTRP SIGLEC6 CD180 EPX RAB31 SERPINB10 MICAL2 GTF2IRD2B GAPT GNG2 AIG1 GSG1 SUCNR1 P2RX5 SLC2A5 IL33R ITGAL MMP2 ORM1 TMEM154 SLC44A1 CD84 SLCO4C1 ADGRE1 ABCA1 IL31RA GALM CCL2 THSD7A CYFIP2 CYBB CD52 SERPINB8 ALOX5AP NAV3 ITGAX NCF1 KDM7A MAML2 NME8

Column: 12943_2018_835_MOESM2_ESM.xlsx-Venny_tables-Unnamed_12
Genes (8): ANKRD22 CLEC4E SH3BP5 SLC16A2 TFAP2A ENPP3 CTSG ID3

Column: 12943_2018_835_MOESM2_ESM.xlsx-NB4-LR1_downregulated_genes-NB4-LR1_ATRA-treated_vs_non-treated_cells
Genes (58): CYTL1 TENT5C SIPA1L2 FSCN1 ANXA8L1 SERPINB10 SSBP2 NOG ABCB10 CTTN CCR2 GOLGA8F NCOR2 TERT ASS1 MICAL2 GSG1 STS CAMK1D MFAP4 MTSS2 KDM7A MMP9 SLC24A3 MYO1B MMP2 MAML2 SERPINB8 GLIPR1 IGFBP2 THSD7A ANXA2 HERC5 TBL1X PTX3 AHNAK TACC2 NT5DC2 GPR183 EBF3 NME8 SERPINB2 RNF149 NAV3 PSD3 MTUS1 CCL3L1 RNF130 BCL2 TBC1D4 F3 OR2T2 VIM GPR141 BCL11A HGF ATP1B1 CDC42EP3

Column: 12943_2018_835_MOESM2_ESM.xlsx-NB4-LR1_upregulated_genes-NB4-LR1_ATRA-treated_vs_non-treated_cells
Genes (165): PLEKHA2 BCL2A1 SIGLEC10 HIVEP2 ENTPD7 ORM1 LCP2 CR1 LAMP5 ALOX5AP LAPTM5 CTSD BHLHE40 SMOX S100A8 RHOBTB3 PADI4 WSB2 ELF4 ACSS2 ITGAX SPP1 CD68 SLC50A1 STOX2 TKT ADD2 NFE2 DUSP6 TYROBP TGM2 GRK3 FUCA2 NCF1 S100A9 IL18R1 VLDLR DRAM1 MYOF IRF1 GPR160 APLP2 CXCL8 FGR FRY SLC5A3 RCSD1 BPI EPAS1 DHCR7 RASSF4 FAM107B CD38 ICAM1 AIG1 SERPINB1 EDEM1 LYRM1 SUCNR1 PGD COTL1 CD82 TEX30 CEBPB PPP1R27 GADD45A PDZD8 ALAS1 CD37 SIGLEC6 HOXA1 PITPNC1 TMEM156 IFI6 FYB1 GNG2 GALM DACH1 DYSF ORM2 IL33R TRIB1 PRG2 HEXA ASRGL1 ADA2 FOXC1 IL18RAP MYBPH GAPT ADGRE1 ELOVL6 HDC CCR1 IL31RA ITGAM HNRNPLL CLC CYBB PARP14 ARRDC3 ERMP1 RAB31 PLB1 INSIG1 PTGS1 UBASH3B FAR2 ICAM3 RETREG1 RRAGD SLC44A1 CXCR4 CXCR2 TLR4 SYNPO2 VAV3 FLOT1 NDRG1 ORAI3 TMEM154 CYFIP2 ADGRE3 CCL2 KSR1 ACSL1 CD84 SLCO4C1 CD52 WIPI1 PLCB2 PNPLA1 CD70 SLC25A40 SLC2A5 DCUN1D3 PDE3A RIMBP3C DEFA4 PECAM1 PRAM1 TNFRSF1B PRTN3 EPX ABCA1 AGT CD300A ARL14EPL NCF2 HPCAL1 STX11 DHRS3 ALDOC DHRS9 AZU1 ADGRG3 CTSZ CTSA FGD4 SCPEP1 GM2A CAPN3 CORO2A HEATR5A LRG1

Column: 12943_2018_835_MOESM2_ESM.xlsx-NB4-LR1SFD_downregulated_genes-NB4-LR1SFD_ATRA-treated_vs_non-treated_cells
Genes (19): CCR2 ID3 NME8 MAML2 SERPINB10 MICAL2 MMP2 SERPINB8 SH3BP5 NAV3 CLEC4E ANKRD22 KDM7A SLC16A2 TFAP2A ENPP3 THSD7A GSG1 CTSG

Column: 12943_2018_835_MOESM2_ESM.xlsx-NB4-LR1SFD_upregulated_genes-NB4-LR1SFD_ATRA-treated_vs_non-treated_cells
Genes (34): CD38 ADGRE1 GTF2IRD2B GAPT ITGAL NCF1 CD84 CYBB AIG1 SUCNR1 ALOX5AP SLC44A1 GALM GNG2 ITGAX P2RX5 ORM1 SIGLEC6 IL33R RAB31 CCL2 PPP1R27 ADTRP SLC2A5 NFE2 IL31RA IL18R1 TMEM154 EPX SLCO4C1 CD52 CYFIP2 ABCA1 CD180
